Paper: PMC11893898
Source: Rummagene, which extracts columns of genes from supplementary tables. Genes are given as human symbols even where the study used another organism, and not in the table's order.

Column: 41598_2025_92800_MOESM1_ESM.xlsx-Supplementary_Table_9-Protein
Genes (1712): A1BG, A4GALT, A4GNT, AASDHPPT, ABHD10, ABLIM3, ABO, ACAA1, ACADM, ACADSB, ACADVL, ACAN, ACAP2, ACAT1, ACAT2, ACE, ACOT13, ACP1, ACP5, ACP6, ACVRL1, ACY1, ACYP2, ADA2, ADAM22, ADAM23, ADAM9, ADAMTS13, ADAMTS5, ADAMTSL1, ADAMTSL2, ADGRE2, ADGRE5, ADGRF5, ADGRG1, ADH1A, ADH1B, ADH1C, ADH4, ADH5, ADH6, ADH7, ADI1, ADIPOQ, ADK, ADM2, ADPRS, ADSS1, AFM, AGER, AGFG1, AGRN, AGRP, AGT, AHSG, AIF1, AIF1L, AKR1A1, AKR1B1, AKR1C3, AKR1C4, AKR1D1, AKR7A2, AKR7A3, ALAD, ALB, ALCAM, ALDH1A1, ALDH2, ALDH3A1, ALDH3B1, ALDH6A1, ALDOB, ALDOC, ALKBH3, ALOX15B, ALPG, AMBP, AMIGO2, AMY1A, AMY2A, AMY2B, ANG, ANGPT1, ANGPT2, ANGPTL1, ANGPTL3, ANGPTL4, ANKRD27, ANTXR1, ANTXR2, ANXA1, ANXA11, ANXA2, ANXA4, ANXA5, ANXA7, AOC1, AOC2, AP1G2, AP2A2, APCS, APLP2, APMAP, APOA1, APOA4, APOA5, APOB, APOBEC3G, APOC1, APOC3, APOE, APOF, APOH, APOL1, APOL3, APOM, APP, APRT, ARB2A, ARF4, ARFIP1, ARG1, ARHGAP25, ARHGAP45, ARHGEF25, ARL3, ARL4D, ARPC1B, ARRB1, ARSB, ART3, ART4, ASAH2, ASB9, ASF1A, ASGR1, ASIP, ASL, ASPH, ASPN, ASRGL1, ATF6, ATF6B, ATP1B2, ATRN, ATXN3, AZGP1, B3GALT6, B3GAT3, B3GLCT, B3GNT2, B3GNT8, B4GALT1, B4GALT2, B4GALT6, B4GALT7, BCAM, BCAN, BCAT2, BCHE, BCL10, BDH2, BDNF, BID, BIN1, BLVRB, BMP1, BMP7, BMPER, BOC, BOLA1, BOLA3, BPHL, BPI, BPIFA2, BPIFB1, BPNT1, BPNT2, BRD2, BRSK2, BST1, BTC, BTD, BTN3A3, BTNL9, C1QC, C1QL1, C1QTNF3, C1QTNF5, C1QTNF9, C1R, C1RL, C1S, C1orf198, C1orf56, C2, C3, C4BPA, C5, C6, C7, C8G, C9, CA1, CA10, CA11, CA12, CA13, CA3, CA6, CA8, CACNA2D3, CACYBP, CADM1, CALB2, CALCB, CAMK2D, CAMP, CAPG, CAPN2, CASP3, CASS4, CAT, CBL, CBLIF, CBLN1, CBLN4, CBR1, CBR3, CCDC126, CCDC134, CCDC50, CCDC80, CCL11, CCL14, CCL15, CCL16, CCL17, CCL18, CCL19, CCL21, CCL22, CCL23, CCL25, CCL27, CCL28, CCL3, CCL5, CCL7, CCL8, CCM2, CCN3, CCN4, CCN5, CCNH, CCS, CCT5, CD109, CD14, CD160, CD177, CD200, CD200R1, CD209, CD244, CD248, CD274, CD300A, CD300C, CD33, CD36, CD4, CD46, CD48, CD55, CD58, CD59, CD5L, CD68, CD7, CD72, CD86, CD8A, CDCP1, CDH17, CDH5, CDHR5, CDKN1B, CDKN2D, CDNF, CDON, CEACAM8, CEL, CELA2A, CEMIP2, CES1, CETN3, CFB, CFD, CFH, CFHR1, CFHR2, CFHR3, CFHR4, CFHR5, CFI, CFL2, CHAD, CHGA, CHGB, CHI3L1, CHI3L2, CHIT1, CHKB, CHL1, CHMP2B, CHMP3, CHRD, CHRDL2, CHST11, CHST12, CHST15, CHST4, CHST9, CILP2, CINP, CKMT2, CLEC11A, CLEC12A, CLEC1B, CLEC3B, CLEC4C, CLIC5, CLINT1, CLMP, CLN5, CLPS, CLSTN1, CLSTN2, CMBL, CMPK1, CNDP1, CNP, CNPY3, CNRIP1, CNTFR, CNTN1, CNTN2, CNTN4, CNTN5, CNTNAP2, COCH, COL10A1, COL11A2, COL15A1, COL18A1, COL1A1, COL2A1, COL3A1, COL6A1, COL6A2, COL6A3, COL9A1, COLEC10, COLEC11, COLEC12, COLGALT1, COMP, COMT, CP, CPA4, CPB1, CPB2, CPLX1, CPLX2, CPM, CPN2, CPNE1, CPOX, CPQ, CPXM1, CPZ, CR1, CR2, CRABP2, CRADD, CRAT, CREB3L4, CREG1, CRELD1, CRH, CRHBP, CRIPTO, CRISP2, CRISPLD2, CRLF1, CRNN, CROT, CRP, CRTAC1, CRTAM, CRYBB1, CRYGD, CRYZ, CSF1R, CSF2RB, CSGALNACT2, CSK, CSRP1, CST1, CST2, CST3, CST4, CST5, CST6, CST7, CTRB1, CTRB2, CTSB, CTSD, CTSE, CTSF, CTSH, CTSO, CTSS, CTSV, CTSZ, CX3CL1, CXCL1, CXCL10, CXCL11, CXCL12, CXCL16, CXCL5, CXCL6, CXCL8, CXCL9, CYB5A, CYB5D2, CYB5R2, CYRIB, CYTL1, DAPK2, DAPP1, DARS1, DARS2, DBI, DBNL, DCLK1, DCTD, DCTPP1, DCXR, DDOST, DDT, DDX19A, DDX19B, DECR1, DECR2, DEF6, DEFA5, DEFB1, DEFB104A, DEFB4A, DHX58, DKK1, DKK3, DLK1, DLK2, DLL1, DLL4, DMKN, DNAJA4, DNAJB1, DNAJB11, DNAJB12, DNAJB14, DNAJB4, DNAJB6, DNAJB9, DNAJC10, DNAJC17, DNAJC27, DNAJC30, DNER, DNPH1, DOC2B, DOK2, DPEP1, DPEP2, DPP7, DPT, DPY30, DSC2, DSCAM, DSG2, DTD1, DTD2, DTX3L, DTYMK, DUSP28, DUT, DYNLL2, EBI3, ECH1, ECHS1, ECI1, ECI2, ECM1, EDAR, EDIL3, EFEMP1, EFNA3, EFNA5, EFNB2, EGF, EGFLAM, EGFR, EGLN1, EHBP1, EIF1AD, EIF2B1, ELANE, ELMO1, EMILIN3, ENDOU, ENG, ENGASE, ENO2, ENO3, ENPEP, ENPP2, ENPP5, ENPP6, ENPP7, ENTPD1, ENTPD5, ENTPD6, EPB41, EPHA1, EPHA10, EPHA2, EPHA4, EPHA5, EPHB1, EPHB2, EPHB4, EPHB6, ERAP1, ERAP2, ERBB3, ERLEC1, ERO1B, ESAM, ESD, ESM1, ESS2, ETFA, EVA1C, EVL, F10, F11, F13B, F2, F5, F7, FABP1, FABP2, FAH, FAHD1, FAIM, FAM151A, FAM171A1, FAM171B, FAM177A1, FAM20A, FAM20B, FAM234B, FAM3B, FAM3D, FAP, FAS, FBLN1, FBLN5, FBP1, FBP2, FCER2, FCGR2A, FCGR2B, FCGR3A, FCGR3B, FCMR, FCN1, FCN2, FCN3, FCRL1, FCRL3, FCRL4, FCRL6, FCRLB, FER, FETUB, FGF2, FGF23, FGFBP1, FGFBP3, FGFR1, FGFR3, FGG, FGL1, FGL2, FGR, FH, FHIT, FIS1, FJX1, FKBP1B, FKBP2, FKBP4, FKBP7, FLII, FLRT2, FLRT3, FLT1, FLT4, FMOD, FN1, FOLH1, FOLR2, FOLR3, FOXO3, FRZB, FSTL1, FSTL3, FSTL4, FSTL5, FTCD, FTL, FUT3, FUT5, FUT8, G3BP1, GAA, GABARAPL2, GALNT13, GALNT16, GALP, GAPDH, GAS1, GAS6, GATM, GBP1, GBP2, GC, GCA, GCKR, GCLM, GDF15, GDI2, GFER, GFRA1, GFRA2, GFRAL, GFUS, GGH, GGPS1, GHR, GKN2, GLB1, GLCE, GLIPR1, GLIPR2, GLO1, GLRX, GLRX2, GLRX3, GLTPD2, GLUL, GM2A, GMDS, GMFG, GMPR, GMPR2, GNLY, GNMT, GNPDA1, GNPNAT1, GNPTG, GNRH2, GOLM1, GOLM2, GP1BA, GP5, GP6, GPC1, GPC5, GPC6, GPCPD1, GPD1, GPNMB, GPT, GPX7, GRAMD1C, GRAP2, GREM1, GREM2, GRHPR, GRN, GSN, GSR, GSTA1, GSTM1, GSTM3, GSTM4, GSTO1, GSTP1, GSTT2B, GSTZ1, GUCA2B, GUK1, GUSB, GXYLT1, GZMA, GZMB, GZMK, GZMM, H1-10, H6PD, HABP4, HADH, HAGH, HAPLN1, HAVCR1, HAVCR2, HBEGF, HBQ1, HBZ, HDGF, HDGFL3, HDHD2, HDHD3, HEBP1, HEXB, HEXIM1, HEXIM2, HGD, HGF, HGFAC, HHIP, HIBCH, HINT1, HJV, HK2, HLA-DQA2, HMBS, HMOX1, HNRNPAB, HOMER2, HP, HPCAL1, HPGDS, HPSE, HRG, HS3ST3B1, HS6ST1, HS6ST3, HSD17B14, HSF1, HSP90B1, HSPA13, HSPA1A, HSPA1L, HSPB1, HSPG2, HTATIP2, HTN3, HTRA1, HYAL1, IBSP, ICAM1, ICAM4, ICAM5, IDH1, IDI1, IDI2, IDO1, IDUA, IER3, IFI16, IFIT3, IFNAR1, IFNGR1, IFNL3, IFNLR1, IGDCC4, IGF1R, IGF2R, IGFALS, IGFBP1, IGFBP2, IGFBP3, IGFBP4, IGFBP5, IGFBP6, IGFBP7, IGFLR1, IGLL1, IGLON5, IGSF3, IGSF8, IHH, IL10RB, IL11RA, IL12B, IL12RB1, IL15RA, IL16, IL17B, IL17RA, IL17RD, IL18R1, IL18RAP, IL1R1, IL1R2, IL1RAP, IL1RN, IL20RA, IL22, IL22RA2, IL27RA, IL2RA, IL2RB, IL33R, IL36R, IL5RA, IL6R, IL6ST, IL9, INHBA, INHBB, INHBC, INPP5B, INSL5, INSR, IRAG1, IRAK4, IRF2, IRF3, ISG15, ISLR2, ISOC1, ITGA2, ITIH1, ITIH2, ITIH3, ITIH4, ITIH5, ITLN1, ITPA, ITPKA, IVD, JAG1, JUND, KCNAB2, KDR, KIAA1549L, KIR2DL3, KIR2DL4, KIRREL2, KIT, KL, KLB, KLC1, KLK10, KLK11, KLK12, KLK13, KLK14, KLK3, KLK7, KLK8, KLKB1, KLRB1, KNG1, KPNA2, KPNA6, KREMEN1, KRT1, KRT20, KRT5, KYAT3, KYNU, LAG3, LAMC2, LANCL1, LAP3, LARGE1, LAYN, LBP, LCN1, LCN2, LCP1, LCT, LDHA, LDHB, LDHC, LDLRAP1, LEAP2, LECT2, LEFTY2, LEPR, LGALS2, LGALS3, LGALS3BP, LGALS4, LGALS9, LGALSL, LGMN, LGR4, LGR5, LHB, LIFR, LILRA2, LILRA4, LILRA5, LILRA6, LILRB1, LILRB2, LILRB3, LILRB5, LIMA1, LINGO1, LIPN, LMAN2, LMAN2L, LOXL3, LPO, LRIG1, LRIG3, LRP10, LRP11, LRP12, LRP4, LRP8, LRPAP1, LRRC15, LRRC32, LRRC4B, LRRC4C, LRRTM2, LRRTM4, LSAMP, LTA, LTBP4, LTF, LUM, LY75, LY9, LYPD3, LYPLAL1, LYVE1, LYZ, LZIC, MAGI2, MAN1A2, MAN1C1, MAN2B2, MANBA, MANEA, MANSC1, MANSC4, MAP1LC3A, MAP2K1, MAP2K3, MAP3K3, MAPK12, MAPK13, MAPK3, MAPK8, MAPK9, MAPKAPK2, MAPRE1, MAPRE2, MARK3, MASP1, MATN2, MATN3, MATN4, MAX, MBL2, MCEE, MCEMP1, MCF2L, MCL1, MDGA1, MDGA2, MDH1, MDK, MESD, MET, METAP1, METTL24, MFAP2, MFAP4, MFGE8, MFNG, MGAT1, MGAT2, MGAT4B, MGAT4C, MGP, MIA, MICA, MICB, MINPP1, MLN, MMAB, MMP1, MMP10, MMP12, MMP13, MMP16, MMP19, MMP2, MMP7, MMP8, MMP9, MPG, MPIG6B, MPO, MPPED2, MPST, MRC1, MRC2, MSMB, MSMP, MSR1, MST1, MTHFD1, MTHFD2, MTHFS, MTHFSD, MTRF1L, MUC16, MUSK, MVD, MX1, MXRA7, MYBPC1, MYO6, MYOC, MYOM2, MYORG, MYZAP, MZB1, NAAA, NADK, NAGK, NAGLU, NAGPA, NANS, NAP1L4, NAPG, NAXE, NBL1, NCAM1, NCAM2, NCAN, NCF1, NCR1, NCR3, NDE1, NDRG3, NDST1, NECTIN2, NECTIN4, NEGR1, NEK7, NELL1, NEO1, NETO1, NEU1, NFASC, NFKB1, NHEJ1, NID1, NID2, NIT2, NLGN1, NLGN2, NMB, NME2, NME4, NMRAL1, NMRK1, NMT1, NMT2, NNMT, NOG, NOTCH1, NOTCH3, NOTUM, NPDC1, NPL, NPNT, NPPA, NPPB, NPTX1, NPTX2, NPTXR, NPW, NQO1, NQO2, NRBP1, NRCAM, NRP1, NRP2, NRXN3, NSFL1C, NT5C, NT5C2, NT5C3A, NT5C3B, NT5DC3, NT5E, NT5M, NTF3, NTM, NTN1, NTN4, NTNG1, NTRK2, NTRK3, NUCB1, NUDCD3, NUDT1, NUDT12, NUDT2, NUDT5, NUDT9, OAF, OBP2B, OGN, OLFM1, OLFM2, OLFML3, OLR1, OMD, OPCML, OSMR, OVCA2, OXT, P4HB, PAICS, PAK4, PAM, PARK7, PARP1, PARVA, PATE4, PAWR, PCBD1, PCBD2, PCDH10, PCDH9, PCNP, PCOLCE, PCOLCE2, PCSK1, PCSK2, PCSK7, PCSK9, PCYOX1, PDCD1LG2, PDCD5, PDCD6, PDCD6IP, PDE4A, PDE5A, PDGFA, PDGFD, PDGFRA, PDGFRB, PDGFRL, PDHX, PDIA5, PDK1, PDLIM1, PDLIM4, PDXK, PEAR1, PEBP1, PECR, PELO, PENK, PEX14, PF4, PF4V1, PFKM, PGD, PGLS, PGLYRP1, PGLYRP2, PGLYRP3, PGM1, PGM2, PGP, PHPT1, PI3, PIANP, PIGR, PIK3CG, PILRA, PIP, PIP4K2A, PKDCC, PKLR, PKP2, PLA2G12B, PLA2G2A, PLA2G7, PLA2R1, PLAAT2, PLAT, PLAU, PLAUR, PLCG1, PLCG2, PLD3, PLEK, PLEKHA1, PLEKHA7, PLG, PLOD2, PLOD3, PLTP, PLXNA1, PLXNA4, PLXNB2, PLXNC1, PLXND1, PMEL, PMM1, PMM2, PMVK, PNKP, PNLIP, PNLIPRP1, PNLIPRP2, PNP, POFUT1, POFUT3, POGLUT1, POGLUT3, POLI, POLM, POMC, POMGNT2, POR, POSTN, PPA1, PPA2, PPCS, PPIC, PPID, PPIE, PPIH, PPIL1, PPP1R14A, PPP1R1A, PPP2R5A, PPT1, PRCP, PRDX1, PRDX6, PREP, PRG3, PRKCA, PRKCB, PRKCSH, PROC, PROK2, PROS1, PRPSAP1, PRPSAP2, PRSS1, PRSS2, PRSS22, PRSS27, PRSS3, PRSS57, PRSS8, PRTN3, PRXL2A, PSAP, PSAPL1, PSAT1, PSG3, PSG4, PSG5, PSG7, PSG9, PSMB1, PSMB4, PSMD9, PSME1, PSME2, PTEN, PTGDS, PTGES2, PTGFRN, PTGR1, PTGR3, PTHLH, PTK7, PTN, PTPN7, PTPN9, PTPRJ, PTPRS, PTPRU, PXDN, PYGL, PYY, PZP, QDPR, QPCT, QPCTL, QSOX2, RAB1A, RAB21, RAB22A, RAB31, RAB6B, RAD23B, RAD51D, RALB, RAP1GDS1, RARRES1, RARRES2, RBM17, RBP1, RBP4, RBP5, RBP7, RCAN1, RCN1, RECQL, REG1A, REG1B, REG3A, REG3G, REG4, RELT, REN, RET, RETN, REXO2, RFESD, RFK, RGMA, RGMB, RGS18, RHOC, RIDA, RIGI, RIPK2, RMDN1, RNASE1, RNASE2, RNASE3, RNASE4, RNASE6, RNASET2, RNPEP, ROBO1, ROBO2, ROR1, ROR2, RPE, RPIA, RPN1, RPS6KA1, RRAS2, RRM1, RRM2B, RSPO1, RSPO3, RSPO4, RTN4IP1, RTN4R, RTP4, S100A12, S100A14, S100A16, S100A2, S100A4, S100A6, S100A7, S100A9, SAA1, SAA2, SAA4, SAR1A, SARS1, SARS2, SAT2, SBDS, SCARA5, SCARF1, SCARF2, SCG3, SCGB3A1, SCGN, SCO2, SCUBE1, SCUBE3, SDCBP2, SDF2, SDF2L1, SDSL, SECTM1, SELE, SELENOM, SELENOW, SELL, SELP, SELPLG, SEMA3C, SEMA3E, SEMA3G, SEMA4A, SEMA4C, SEMA4D, SEMA5A, SEMA6A, SEMA6B, SEMA7A, SEPSECS, SEPTIN11, SERPINA1, SERPINA10, SERPINA11, SERPINA12, SERPINA3, SERPINA4, SERPINA5, SERPINA9, SERPINB1, SERPINB13, SERPINB4, SERPINB5, SERPINB8, SERPINC1, SERPINE1, SERPINE2, SERPINF1, SERPINF2, SERPING1, SERPINH1, SEZ6L, SF3B4, SFRP1, SFRP4, SFTA2, SFTPB, SFTPD, SGK3, SH3BGRL2, SH3BGRL3, SH3BP2, SH3GLB2, SHANK3, SHBG, SHH, SHMT1, SIAE, SIGLEC1, SIGLEC12, SIGLEC14, SIGLEC5, SIGLEC6, SIGLEC7, SIGLEC9, SIRPA, SIRPB1, SIRPG, SLAMF6, SLAMF7, SLIT2, SLITRK1, SLITRK3, SLITRK5, SLITRK6, SLMAP, SMAD1, SMAP1, SMOC1, SMOC2, SMPD1, SMPDL3A, SNAP29, SNCA, SNPH, SNUPN, SNX1, SNX8, SOD3, SORCS1, SORD, SPARC, SPARCL1, SPART, SPATA20, SPHK1, SPINK1, SPINK2, SPINK4, SPINK5, SPINK6, SPINK7, SPINT1, SPINT2, SPINT3, SPOCK2, SPOCK3, SPON1, SPON2, SPP1, SRA1, SRGN, SRI, ST13, ST3GAL1, ST3GAL6, ST6GALNAC6, ST8SIA6, STAMBP, STAMBPL1, STARD5, STAT3, STAT6, STC1, STIM1, STX7, STX8, SUB1, SULT1A3, SULT2A1, SUMO3, SVEP1, SWAP70, SYK, SYT11, TAC1, TAFA5, TAGLN, TAGLN2, TALDO1, TAPBP, TAPBPL, TBCB, TBCE, TCEA2, TCL1A, TCN1, TCN2, TEC, TEK, TEPSIN, TES, TESC, TF, TFF1, TFF2, TFF3, TFPI, TFPI2, TFRC, TG, TGFBI, TGFBR3, TGM2, TGM3, TGM4, THBS1, THBS2, THBS3, THBS4, THG1L, THSD1, THYN1, TIE1, TIGIT, TIMD4, TIMP2, TIMP3, TIMP4, TINAGL1, TIRAP, TLE5, TLL1, TLR1, TLR2, TLR3, TMEFF1, TMEM106A, TMEM106B, TMEM132A, TMEM132B, TMEM132C, TMEM132D, TMEM190, TMEM9, TNC, TNFAIP3, TNFAIP6, TNFAIP8, TNFRSF11B, TNFRSF17, TNFRSF19, TNFRSF1A, TNFRSF1B, TNFRSF21, TNFSF12, TNFSF13B, TNFSF14, TNFSF15, TNFSF8, TNR, TNXB, TP53I3, TPI1, TPM4, TPP1, TPSAB1, TPSB2, TPST1, TPST2, TRDMT1, TREM1, TREM2, TREML1, TREML2, TRIL, TRIM3, TRIO, TSG101, TSSC4, TSTD1, TTL, TWSG1, TXNDC12, TXNDC15, TXNDC5, TXNL4B, TYRO3, UAP1, UBASH3B, UBE2C, UBE2N, UBLCP1, UBXN2B, UCMA, UGDH, UGT1A1, UGT1A6, ULK3, UNC5B, UNC5C, UNC5D, UPP1, UROD, UROS, USP15, USP8, UST, UXS1, VARS1, VASN, VAT1, VAV1, VEGFA, VEGFC, VIM, VIT, VNN2, VOPP1, VPS26A, VSIR, VTA1, VTN, VWA1, VWA2, VWC2, VWF, WARS1, WBP2, WFDC1, WFDC2, WFDC5, WFIKKN1, WFIKKN2, WIF1, WWOX, XPNPEP1, XRCC4, XXYLT1, YWHAB, ZFAND1, ZG16B, ZYX

Column: 41598_2025_92800_MOESM1_ESM.xlsx-Supplementary_Table_10-Protein
Genes (1954): A1BG, AAMDC, AARSD1, ABHD14B, ABL1, ABO, ACAA1, ACADM, ACADSB, ACAN, ACE, ACHE, ACOT13, ACOX1, ACP1, ACP5, ACP6, ACRBP, ACRV1, ACTA2, ACVRL1, ACY1, ACY3, ACYP1, ADA, ADA2, ADAM12, ADAM15, ADAM22, ADAM23, ADAM8, ADAM9, ADAMTS1, ADAMTS13, ADAMTS15, ADAMTS16, ADAMTS4, ADAMTS8, ADAMTSL2, ADAMTSL4, ADAMTSL5, ADD1, ADGRB3, ADGRD1, ADGRE1, ADGRE2, ADGRE5, ADGRG1, ADH1B, ADH4, ADIPOQ, ADM, AFAP1, AFM, AFP, AGER, AGR2, AGRN, AGRP, AGT, AGXT, AHCY, AHNAK, AHNAK2, AHSG, AHSP, AIF1, AIF1L, AKAP12, AKR1B1, AKR1C4, AKR7L, AKT3, ALCAM, ALDH1A1, ALDH3A1, ALDH5A1, ALPP, AMBN, AMBP, AMFR, AMIGO1, AMIGO2, AMN, AMOTL2, AMPD3, AMY1C, AMY2A, AMY2B, ANG, ANGPT1, ANGPT2, ANGPTL1, ANGPTL2, ANGPTL3, ANGPTL4, ANGPTL7, ANKMY2, ANKRD54, ANPEP, ANXA10, ANXA11, ANXA2, ANXA3, ANXA4, ANXA5, AOC1, AOC3, AP1G2, AP3B1, APBB1IP, APCS, APEX1, APOA1, APOA2, APOBR, APOC1, APOD, APOE, APOF, APOH, APOL1, APOM, APP, APPL2, APRT, ARB2A, AREG, ARFIP1, ARG1, ARG2, ARHGAP25, ARHGAP45, ARHGEF10, ARHGEF5, ARL2BP, ARSA, ARSB, ART3, ART5, ASAH1, ASAH2, ASGR1, ASGR2, ASPN, ASPSCR1, ASRGL1, ATOX1, ATP5IF1, ATP6V1G2, ATRAID, ATRN, ATXN10, ATXN2L, ATXN3, AXIN1, AXL, AZU1, B3GNT7, B4GALT1, B4GAT1, BACC1, BACH1, BAG3, BAIAP2, BANK1, BCAM, BCAN, BCAT1, BCHE, BCL2, BCL2L15, BCR, BDNF, BGLAP, BID, BIN2, BLMH, BLNK, BLVRB, BMP10, BMP6, BMPER, BNIP3L, BOC, BOLA1, BOLA2, BPIFA2, BPIFB1, BPIFB2, BRSK2, BSG, BST1, BST2, BTC, BTD, BTN1A1, BTN2A1, BTN3A2, C1QA, C1QL2, C1QTNF1, C1QTNF5, C1QTNF6, C1QTNF9, C1R, C1RL, C1S, C1orf116, C1orf56, C2, C2CD2L, C2orf69, C3, C4BPB, C5, C6orf58, C7, C8B, C9, CA1, CA11, CA12, CA13, CA14, CA2, CA3, CA4, CA5A, CA6, CA9, CACNB3, CACYBP, CALB1, CALB2, CALCA, CALCB, CALCOCO1, CALCOCO2, CAMKK1, CANT1, CAPG, CAPN3, CAPS, CARHSP1, CASP1, CASP10, CASP3, CASP7, CASP8, CASP9, CAT, CBLIF, CBLN4, CC2D1A, CCDC50, CCDC80, CCER2, CCL13, CCL14, CCL15, CCL16, CCL17, CCL18, CCL19, CCL2, CCL20, CCL21, CCL22, CCL23, CCL24, CCL25, CCL26, CCL27, CCL28, CCL3, CCL4, CCL5, CCL7, CCL8, CCN1, CCN2, CCN3, CCN4, CCN5, CCS, CD101, CD109, CD14, CD160, CD164, CD164L2, CD177, CD1C, CD2, CD200, CD200R1, CD207, CD209, CD22, CD226, CD244, CD248, CD27, CD274, CD276, CD28, CD2AP, CD300A, CD300C, CD300E, CD300LF, CD300LG, CD302, CD33, CD34, CD36, CD38, CD4, CD40, CD46, CD48, CD5, CD55, CD58, CD59, CD5L, CD6, CD63, CD7, CD70, CD72, CD74, CD79B, CD80, CD83, CD84, CD86, CD8A, CDA, CDC27, CDCP1, CDH1, CDH15, CDH17, CDH2, CDH23, CDH3, CDH5, CDH6, CDHR1, CDHR2, CDHR5, CDKN1A, CDNF, CDON, CDSN, CEACAM1, CEACAM16, CEACAM19, CEACAM20, CEACAM21, CEACAM5, CEACAM6, CEACAM8, CEBPB, CELA2A, CELA3A, CELSR2, CEMIP2, CENPF, CEP112, CEP152, CEP170, CEP20, CEP43, CEP85, CERT1, CES1, CES2, CES3, CETN3, CFB, CFD, CFH, CFHR2, CFHR4, CFHR5, CFI, CGA, CGB3, CGREF1, CHAC2, CHAD, CHCHD10, CHCHD6, CHGA, CHGB, CHI3L1, CHIT1, CHL1, CHLSN, CHMP1A, CHMP6, CHRDL2, CIAPIN1, CILP, CIT, CKAP4, CKMT1A, CLC, CLEC10A, CLEC11A, CLEC12A, CLEC14A, CLEC1A, CLEC1B, CLEC3B, CLEC4G, CLEC4M, CLEC5A, CLEC7A, CLGN, CLIC5, CLIP2, CLMP, CLPS, CLSTN2, CLSTN3, CLU, CLUL1, CMC1, CNDP1, CNP, CNPY4, CNTN1, CNTN2, CNTN3, CNTN4, CNTN5, CNTNAP2, CNTNAP4, COCH, COL15A1, COL18A1, COL1A1, COL24A1, COL28A1, COL2A1, COL3A1, COL4A1, COL5A1, COL6A3, COL9A1, COLEC12, COMMD1, COMP, COMT, COQ7, CPA1, CPA2, CPA4, CPB1, CPB2, CPE, CPM, CPOX, CPPED1, CPQ, CPTP, CPVL, CPXM1, CPXM2, CR1, CR2, CRACR2A, CRADD, CREG1, CRELD1, CRELD2, CRH, CRHBP, CRIM1, CRIP2, CRIPTO, CRISP2, CRISP3, CRNN, CRTAC1, CRTAM, CRYBB1, CRYGD, CRYM, CRYZL1, CSF1, CSF1R, CSF2, CSF2RB, CSF3, CSF3R, CSPG4, CST1, CST3, CST5, CST6, CST7, CSTB, CTBS, CTF1, CTHRC1, CTRB1, CTRC, CTRL, CTSB, CTSC, CTSD, CTSE, CTSF, CTSH, CTSL, CTSO, CTSS, CTSV, CTSZ, CWC15, CX3CL1, CXADR, CXCL10, CXCL11, CXCL12, CXCL13, CXCL14, CXCL16, CXCL17, CXCL5, CXCL6, CXCL8, CXCL9, CYB5R2, CYTL1, DAG1, DAPK2, DAPP1, DARS1, DBH, DBI, DBN1, DBNL, DCBLD2, DCC, DCN, DCTD, DCTPP1, DCXR, DDAH1, DDC, DDHD2, DDI2, DDR1, DDT, DECR1, DEFA1B, DEFB104A, DEFB4B, DHRS4L2, DKK1, DKK3, DKK4, DKKL1, DLK1, DLL1, DMP1, DNAJA4, DNAJB1, DNAJB14, DNAJB6, DNAJC21, DNAJC6, DNER, DNM1, DNMBP, DNPEP, DNPH1, DOC2B, DOK2, DPEP1, DPEP2, DPP10, DPP4, DPP6, DPP7, DPT, DPY30, DRAXIN, DRC8, DSC2, DSCAM, DSG2, DSG3, DSG4, DTD1, DTNB, DTX3, DTYMK, DUSP29, DXO, EBAG9, ECE1, ECHDC3, ECHS1, ECI2, ECM1, EDAR, EDDM3B, EDF1, EDIL3, EDN1, EFCAB14, EFEMP1, EFHD1, EFNA1, EFNA4, EGF, EGFL7, EGFLAM, EGFR, EGLN1, EHBP1, EHD3, EIF2AK2, EIF2AK3, EIF5, ELN, ELOA, ENAH, ENDOU, ENG, ENO1, ENO2, ENO3, ENPEP, ENPP2, ENPP5, ENPP6, ENPP7, ENSA, ENTPD2, ENTPD5, ENTPD6, ENTR1, EPGN, EPHA1, EPHA2, EPHA4, EPHB4, EPHB6, EPHX2, EPO, EPPK1, EPS8L2, ERBB2, ERBB3, ERBB4, ERC2, EREG, ERI1, ERMAP, ERN1, ERP44, ESAM, ESM1, ESYT2, EVI5, EXTL1, EZR, F10, F11, F11R, F12, F13B, F2, F2R, F3, F7, FABP1, FABP2, FABP3, FABP4, FABP5, FABP6, FABP9, FADD, FAM13A, FAM171B, FAM20A, FAM3B, FAM3C, FAM3D, FAP, FARSA, FAS, FASLG, FBLN2, FBN2, FBP1, FCAMR, FCAR, FCER1A, FCER2, FCGR2A, FCGR2B, FCGR3B, FCN1, FCN2, FCRL1, FCRL2, FCRL3, FCRL5, FCRL6, FCRLB, FDX1, FES, FETUB, FGA, FGF2, FGF21, FGF23, FGF5, FGFBP1, FGFBP2, FGFBP3, FGFR2, FGFR4, FGL1, FGR, FHIT, FIS1, FKBP1B, FKBP4, FKBP5, FKBP7, FKBPL, FLRT2, FLT3LG, FLT4, FN1, FNDC1, FNTA, FOLH1, FOLR1, FOLR2, FOLR3, FOXJ3, FOXO1, FRZB, FSHB, FST, FSTL1, FSTL3, FTCD, FUCA1, FUOM, FURIN, FUT5, FUT8, FXN, FXYD5, GAL, GALNT10, GALNT2, GALNT3, GALNT5, GALNT7, GART, GAS2, GAS6, GASK1A, GATD3, GBP1, GBP2, GBP4, GC, GCHFR, GCLM, GCNT1, GDF15, GDNF, GFAP, GFER, GFRA1, GFRA2, GFRA3, GFRAL, GGACT, GGCT, GGH, GGT1, GGT5, GHR, GHRL, GIMAP7, GIMAP8, GIP, GIPC2, GIPC3, GLB1, GLO1, GLRX, GLRX5, GLT8D2, GM2A, GMFG, GMPR, GMPR2, GNAS, GNLY, GNPDA1, GNPDA2, GOLGA3, GORASP2, GOT1, GP1BA, GP1BB, GP2, GP6, GPA33, GPC1, GPC5, GPD1, GPHA2, GPIHBP1, GPNMB, GPR158, GPR15LG, GPR37, GPRC5C, GRAP2, GRHPR, GRIK2, GRK5, GRN, GRP, GRPEL1, GSN, GSR, GSTA1, GSTA3, GSTM4, GSTP1, GSTT2B, GUCA2A, GUSB, GZMA, GZMB, GZMH, HADH, HAGH, HAVCR1, HAVCR2, HBEGF, HBQ1, HBZ, HCLS1, HDDC2, HDGF, HEBP1, HEG1, HEPACAM2, HEXIM1, HGF, HGFAC, HIP1R, HJV, HLA-A, HLA-DRA, HLA-E, HMBS, HMCN2, HMOX1, HMOX2, HNMT, HPCAL1, HPGDS, HPSE, HRC, HRG, HS1BP3, HS3ST3B1, HS6ST1, HSBP1, HSD17B14, HSDL2, HSPA1A, HSPA2, HSPB1, HSPB6, HSPG2, HYAL1, HYOU1, ICAM1, ICAM2, ICAM3, ICAM4, ICAM5, ICOSLG, IDI2, IDO1, IDUA, IFI30, IFIT3, IFNAR1, IFNG, IFNGR1, IFNGR2, IFNL1, IFNLR1, IGDCC4, IGF1R, IGF2R, IGFBP1, IGFBP2, IGFBP3, IGFBP4, IGFBP6, IGFBP7, IGFBPL1, IGHMBP2, IGSF21, IGSF3, IGSF8, IGSF9, IL10, IL10RA, IL10RB, IL12B, IL12RB1, IL15RA, IL16, IL17C, IL17D, IL17F, IL17RA, IL17RB, IL18, IL18BP, IL18R1, IL19, IL1R1, IL1R2, IL1RAP, IL1RN, IL20RB, IL22, IL22RA1, IL27, IL2RA, IL31RA, IL32, IL33R, IL34, IL36A, IL36G, IL36R, IL4R, IL5RA, IL6R, IL6ST, IL7, IL7R, IMMT, IMPA1, ING1, INHBB, INHBC, INPP1, INPP5D, INSL4, INSL5, INSR, IPCEF1, IQGAP2, IRAK4, ISLR2, ISM1, IST1, ITGA11, ITGA2, ITGA5, ITGA6, ITGAL, ITGAM, ITGAV, ITGB2, ITGB5, ITGB6, ITGB7, ITGBL1, ITIH1, ITIH3, ITIH4, ITIH5, ITPA, JAM2, JAM3, JPT2, KAZALD1, KDR, KEL, KHK, KIAA0319, KIF1C, KIFBP, KIR2DL2, KIR2DL3, KIR2DS4, KIR3DL1, KIR3DL2, KIRREL2, KIT, KITLG, KLB, KLK1, KLK10, KLK11, KLK12, KLK13, KLK14, KLK15, KLK3, KLK4, KLK6, KLK7, KLK8, KLKB1, KLRB1, KLRD1, KLRF1, KLRK1, KRT18, KRT19, KRT5, KYAT1, KYNU, LACRT, LACTB2, LAG3, LAIR1, LAIR2, LAMA4, LAMB1, LAMP1, LAMP3, LAP3, LAT, LAT2, LATS1, LAYN, LBP, LCAT, LCN15, LCN2, LCP1, LDLR, LDLRAP1, LECT2, LEFTY2, LEPR, LGALS1, LGALS3, LGALS3BP, LGALS4, LGALS7, LGALS8, LGALS9, LGMN, LHB, LHPP, LIFR, LILRA2, LILRA3, LILRA5, LILRA6, LILRB1, LILRB2, LILRB4, LILRB5, LIPF, LMNB1, LMNB2, LMOD1, LONP1, LPA, LPCAT2, LPL, LPO, LRCH4, LRG1, LRIG1, LRIG3, LRP11, LRPAP1, LRRC25, LRRC37A2, LRRC38, LRRFIP1, LRRN1, LRTM2, LSP1, LTA, LTA4H, LTB, LTBP2, LTBP3, LTBR, LUZP2, LXN, LY6D, LY75, LY9, LY96, LYAR, LYPD3, LYPD8, LYSMD3, LYVE1, LYZL2, LZTFL1, MAD1L1, MAMDC2, MAMDC4, MAN1A2, MAN2B2, MANF, MANSC4, MAP2, MAP2K1, MAP4K5, MAPK13, MAPK9, MAPKAPK2, MARCO, MASP1, MATN2, MATN3, MAVS, MAX, MB, MBL2, MCAM, MCEE, MCEMP1, MCFD2, MDGA1, MDK, MECR, MEGF10, MEGF11, MEGF9, MELTF, MEP1A, MEP1B, MEPE, MERTK, MESD, MET, METAP1D, MFAP4, MFGE8, MGLL, MGMT, MIA, MICA, MICALL2, MIF, MILR1, MINDY1, MINK1, MITD1, MLN, MME, MMP1, MMP10, MMP12, MMP13, MMP3, MMP7, MMP8, MMP9, MMUT, MOCS2, MOG, MPHOSPH8, MPI, MPO, MRC1, MRI1, MSLN, MSMB, MSR1, MSRA, MST1, MSTN, MTHFD2, MTHFSD, MTIF3, MTR, MTSS1, MTUS1, MUC13, MUC16, MUC2, MVK, MXRA8, MYBPC2, MYDGF, MYO9B, MYOC, MYOM2, MYOM3, MZB1, NAA80, NAAA, NADK, NAGA, NAGK, NAGPA, NAP1L4, NAPRT, NBL1, NCAM1, NCAM2, NCAN, NCF2, NCR1, NCR3LG1, NCS1, NECTIN2, NECTIN4, NELL1, NELL2, NEO1, NEXN, NFASC, NFATC1, NFE2, NFKB1, NFKBIE, NFU1, NHERF2, NHLRC3, NID1, NID2, NINJ1, NIT1, NIT2, NME3, NMI, NMNAT1, NOMO1, NOS1, NOS2, NOTCH1, NOTCH2, NOTCH3, NPC2, NPDC1, NPHS1, NPL, NPPB, NPPC, NPTX1, NPTX2, NPTXR, NPY, NRCAM, NRP1, NRP2, NRTN, NSFL1C, NT5C, NT5C3A, NT5E, NTF3, NTRK2, NTRK3, NUB1, NUCB2, NUDT16, NUDT2, NUDT5, NUMB, NXPH3, OBP2B, OCLN, ODAM, OGA, OGFR, OGN, OLFM4, OLR1, OMD, OMG, OMP, OPLAH, OPTC, ORM1, OSCAR, OSM, OSMR, OSTN, OTOA, OTUD7B, OXCT1, OXT, P4HB, PACS2, PADI2, PADI4, PAEP, PAFAH2, PAG1, PALM, PALM2AKAP2, PAM, PAMR1, PAPPA, PARD3, PARK7, PARP1, PAXX, PBLD, PBXIP1, PCBD1, PCBP2, PCDH1, PCDH12, PCDH17, PCDH7, PCDH9, PCDHB15, PCOLCE, PCSK7, PCSK9, PDCD1, PDCD1LG2, PDCD5, PDCD6, PDE5A, PDGFA, PDGFC, PDGFRA, PDGFRB, PDIA3, PDIA4, PDIA5, PDLIM7, PDZD2, PDZK1, PEAR1, PEBP1, PECR, PENK, PEPD, PER3, PF4, PFKFB2, PGA4, PGD, PGF, PGLYRP1, PGLYRP2, PGLYRP4, PHACTR2, PHLDB1, PHYKPL, PI16, PI3, PIBF1, PIGR, PIK3AP1, PIK3IP1, PILRA, PILRB, PINLYP, PKD1, PKD2, PKLR, PKN3, PLA2G10, PLA2G15, PLA2G1B, PLA2G2A, PLA2G4A, PLA2G7, PLAT, PLAU, PLAUR, PLB1, PLCB2, PLEKHO1, PLG, PLIN3, PLPBP, PLSCR3, PLTP, PLXDC1, PLXDC2, PLXNA4, PLXNB2, PM20D1, PMM2, PMS1, PMVK, PNLIPRP1, PNLIPRP2, PNMA1, PODXL, PODXL2, POMC, PON1, PON2, PON3, POSTN, PPBP, PPCDC, PPIE, PPM1F, PPME1, PPP1R14A, PPP1R14D, PPP2R5A, PRAP1, PRCP, PRDX1, PRDX2, PRDX3, PRDX5, PRDX6, PRELP, PRG2, PRG3, PRKAB1, PRKAR2A, PRKD2, PRKG1, PRND, PROC, PROCR, PROK1, PROS1, PRR4, PRRT3, PRSS2, PRSS22, PRSS27, PRSS53, PRSS8, PRTFDC1, PRTG, PRTN3, PSAP, PSAPL1, PSCA, PSG1, PSMD9, PSME1, PSME2, PSMG4, PSRC1, PSTPIP2, PTGDS, PTGES2, PTGR1, PTH1R, PTK7, PTN, PTPRB, PTPRC, PTPRF, PTPRH, PTPRK, PTPRM, PTPRN2, PTPRR, PTPRS, PTPRZ1, PTS, PTX3, PVALB, PVR, PXDNL, PXN, PYDC1, PYY, PZP, QDPR, QPCT, QSOX1, RAB11FIP3, RAB44, RAB6A, RABEP1, RABEPK, RABGAP1L, RALB, RALY, RANBP1, RAPGEF2, RARRES1, RARRES2, RASSF2, RBKS, RBM17, RBP1, RBP2, RBP5, RBP7, RBPMS2, RECK, REEP4, REG1A, REG1B, REG3A, REG3G, REG4, RELT, REN, RET, RETN, RGMA, RGMB, RIDA, RIGI, RILP, RILPL2, RLN2, RNASE1, RNASE10, RNASE3, RNASE4, RNASE6, RNASEH2A, RNASET2, RNF149, RNF43, ROBO1, ROBO2, ROBO4, ROR1, RPA2, RPE, RPL14, RRM2, RRM2B, RSPO1, RSPO3, RTBDN, RTN4IP1, RTN4R, RWDD1, S100A11, S100A12, S100A13, S100A14, S100A16, S100A3, S100A4, S100P, SAA4, SAMD9L, SAT2, SAXO6, SBSN, SCAMP3, SCARA5, SCARB2, SCARF1, SCARF2, SCG2, SCG3, SCGB1A1, SCGB3A1, SCGB3A2, SCGN, SCLY, SCN4B, SCPEP1, SCRG1, SCRN1, SDC1, SDC4, SDCCAG8, SDHB, SDK2, SEC31A, SEL1L, SELE, SELENOP, SELL, SELP, SELPLG, SEMA3F, SEMA4D, SEMA6C, SEMA7A, SEPTIN8, SEPTIN9, SERPINA1, SERPINA11, SERPINA12, SERPINA3, SERPINA4, SERPINA5, SERPINA6, SERPINA9, SERPINB1, SERPINB5, SERPINB6, SERPINB8, SERPINB9, SERPINC1, SERPIND1, SERPINE1, SERPINE2, SERPINF1, SERPINF2, SERPING1, SERPINH1, SERPINI1, SERPINI2, SESTD1, SETMAR, SEZ6, SEZ6L, SEZ6L2, SF3B4, SFRP1, SFRP4, SFTPA1, SFTPA2, SFTPD, SGSH, SH2B3, SH3BP1, SH3GLB2, SHBG, SHH, SHISA5, SHMT1, SHPK, SIAE, SIGLEC1, SIGLEC10, SIGLEC5, SIGLEC6, SIGLEC7, SIGLEC8, SIGLEC9, SIL1, SIRPA, SIRPB1, SIRT2, SKAP1, SLA2, SLAMF1, SLAMF6, SLAMF7, SLAMF8, SLC16A1, SLC27A4, SLC39A5, SLC4A1, SLIT2, SLITRK1, SLITRK6, SLMAP, SLURP1, SMAD3, SMARCA2, SMOC1, SMOC2, SMPD1, SMPD3, SMPDL3A, SNAP25, SNAP29, SNCA, SNCG, SNED1, SNX15, SNX18, SNX9, SOD1, SOD2, SOD3, SORBS1, SORCS2, SORD, SORT1, SOST, SPAG1, SPARC, SPARCL1, SPESP1, SPINK1, SPINK2, SPINK4, SPINK5, SPINK6, SPINK8, SPINT1, SPINT2, SPINT3, SPOCK1, SPON1, SPON2, SPP1, SPRED2, SPRR3, SPRY2, SPTLC1, SRP14, SSC4D, SSC5D, ST13, ST3GAL1, ST6GAL1, STAB2, STAMBP, STAT2, STC1, STC2, STK4, STX16, STX4, STX7, STX8, STXBP1, SUGP1, SULT1A1, SULT2A1, SUMF2, SUOX, SUSD1, SUSD2, SUSD4, SUSD5, SV2A, SWAP70, TAB2, TACC3, TACSTD2, TAFA5, TALDO1, TANK, TARBP2, TBC1D17, TBC1D23, TBCA, TBCB, TBCC, TCL1A, TCN1, TCN2, TCTN3, TDP1, TDRKH, TEF, TEK, TEX101, TF, TFF1, TFF2, TFF3, TFPI, TFPI2, TFRC, TG, TGFA, TGFB1, TGFB2, TGFBI, TGFBR1, TGFBR2, TGFBR3, TGM2, TGOLN2, THBD, THBS2, THBS4, THOP1, THPO, THSD1, THTPA, THY1, TIE1, TIGAR, TIGIT, TIMD4, TIMM10, TIMP2, TIMP3, TIMP4, TINAGL1, TIPE2, TJAP1, TK1, TLR1, TLR3, TLR4, TMED8, TMEM106A, TMEM132A, TMEM25, TMPRSS11D, TMPRSS15, TMPRSS5, TMSB10, TNC, TNF, TNFAIP2, TNFAIP8, TNFRSF10A, TNFRSF10B, TNFRSF10C, TNFRSF11A, TNFRSF11B, TNFRSF12A, TNFRSF13B, TNFRSF13C, TNFRSF14, TNFRSF17, TNFRSF19, TNFRSF1A, TNFRSF1B, TNFRSF21, TNFRSF4, TNFRSF6B, TNFRSF8, TNFRSF9, TNFSF10, TNFSF11, TNFSF12, TNFSF13, TNFSF13B, TNFSF14, TNFSF8, TNN, TNR, TNXB, TOP2B, TOR1AIP1, TP53, TP53I3, TPK1, TPMT, TPP1, TPPP3, TPR, TPSAB1, TPSD1, TRAF2, TRDMT1, TREH, TREM2, TREML2, TRIM21, TRIM25, TRIM40, TRIM5, TRIM58, TSC22D1, TSPAN1, TSPAN15, TSPAN8, TSPYL1, TST, TTF2, TTR, TXN, TXNDC15, TXNDC5, TXNDC9, TXNRD1, TYMP, TYRO3, TYRP1, UBAC1, UBE2L6, ULBP2, UMOD, UNC5D, UNG, UPB1, UROD, UROS, USP28, USP8, UXS1, VAMP5, VAMP8, VASH1, VASN, VAT1, VAV3, VCAM1, VCAN, VCPKMT, VEGFA, VEGFB, VEGFC, VGF, VIT, VMO1, VNN1, VNN2, VPS4B, VSIG10, VSIG10L, VSIG2, VSIR, VSNL1, VSTM1, VSTM2L, VTCN1, VTI1A, VWA1, VWC2, VWC2L, VWF, WARS1, WASF1, WASF3, WASHC3, WFDC1, WFDC12, WFDC2, WFIKKN1, WFIKKN2, WIF1, WNT9A, WWP2, XCL1, XRCC4, YAP1, YES1, YJU2, YOD1, ZBP1, ZBTB16, ZBTB17, ZFYVE19, ZP3, ZPR1

Column: 41598_2025_92800_MOESM1_ESM.xlsx-Supplementary_Table_11-deCODE
Genes (7): ANTXR1, CPQ, ECI2, EFEMP1, F7, MFAP4, POFUT3

Column: 41598_2025_92800_MOESM1_ESM.xlsx-Supplementary_Table_11-UKB-PPP
Genes (13): ADM, DUSP29, EFEMP1, FSHB, GNPDA1, HNMT, IL7, MFAP4, MXRA8, PLXDC2, PTK7, TGFB2, TNFSF10
